Paper: PMC12020287
Source: Rummagene, which extracts columns of genes from supplementary tables. Genes are given as human symbols even where the study used another organism, and not in the table's order.

Column: 40104_2025_1190_MOESM1_ESM.docx-0-Gene_name
Genes (12): HMGCS1 OCLN SLC9A1 BDH1 SLC9A3 BDH2 GAPDH SLC26A3 HMGCL SLC9A2 CLDN1 HMGCS2

Column: 40104_2025_1190_MOESM1_ESM.docx-1-Item
Genes (11): SLC9A2 SLC26A3 SLC9A3 HMGCS1 TJP1 BDH2 HMGCL BDH1 HMGCS2 SLC9A1 OCLN
